Paper: PMC5963986
Source: Rummagene, which extracts columns of genes from supplementary tables. Genes are given as human symbols even where the study used another organism, and not in the table's order.

Column: v1.xml-Table_2-Nearest_Gene
Genes (34): TMTC2 CHEK2 RPAP3 DUSP1 BCAS3 PSCA PLCE1 CDKN2B ZNRD2 ARID3A CARD10 RERE SALL1 ATOH7 DCLK1 SCYL1 RPE65 VCAN RREB1 HSF2 CRISPLD1 DGKB COL8A1 ENO4 SIX1 SIX6 EXOC2 F5 RFLNA ADAMTS8 BMP2 PDZD2 FLNB ASB7
